Source: Rummagene, which extracts columns of genes from supplementary tables. Genes are given as human symbols even where the study used another organism, and not in the table's order.

Genes (21): ADCY1 AVPR1A BCL2 CACNA1A CALCA ESR1 ESR2 G6PC1 GAL HCRT IGFBP1 IGFBP5 IL3 IL5 KISS1 MAPK9 OPRM1 PLCB1 PNOC TAC3 TRPV3
Column: 404_2021_Article_6105.nxml--Gene
Caption: levels evaluated by qPCR were assessed regarding a combination of fold-change and significance (Table **4**)  Comparison of microarray and qPCR resultsAVPR1AGALCALCAHCRTPNOCIL5BCL2IGFBP1IGFBP5IL3TRPV3PRL7A3PLCB1MAPK9ADCY1G6PCCACNA1AESR1ESR2OPRM1KISS1TAC3

Paper: PMC8782806
